Source: Rummagene, which extracts columns of genes from supplementary tables. Genes are given as human symbols even where the study used another organism, and not in the table's order.

Genes (255): HTR1E FGG CCDC63 METTL21C CYP1A2 SUPT20HL1 TPH2 KRT79 HYAL4 GLYAT STH TMEM89 RS1 MS4A10 MTNR1B ZNF728 CBY2 CXCL17 RNF133 PRSS22 OR3A1 FAM9B KLK1 FATE1 CBLC TNFSF11 TEKT4 HSD17B2 CLDN16 EDN2 TRIM10 AQP2 KLHL1 H2BC14 TNNT2 OR4N2 KISS1 RFPL4B CD1E SLC9C1 FADS6 ANKRD30B SLC2A2 CDHR4 CYP7A1 APOB GABRP SPDYC FREM3 WNT1 GPR25 KLK7 IFIT1B TM4SF5 NKX6-3 PAGE5 TMPRSS11F KLF14 NEUROD4 GPR139 CFC1 MAGEC2 KRT2 ZNF177 CPA3 ASIC5 KLK2 CYP4F22 H2BC3 KCNB2 KCNU1 CLEC6A SLC6A5 MROH9 F13B RP1 CLRN1 NAT8 TSPO2 DRD5 LRRC14B HBM LCN9 NLRP7 SAA4 DSPP BRS3 AMIGO3 SERPINB7 PRSS48 CPA1 MAGEC1 NXPE1 C1orf210 CTXN3 ALOX12B GJD3 RGSL1 HSFX1 IGSF23 TAS2R43 NKX2-4 KRTAP5-8 GGTLC2 FOXE1 KLK4 MAS1 OBP2B LY6G6D FABP12 HOXB8 PTF1A TFAP2B IL40 KLK5 NXNL1 TH IL25 RBPJL CELF6 OR13J1 PCDH20 PMCH BHLHA9 FGF10 RAET1L TBATA OR2B11 AQP10 IL23R BSND CYP4F2 CD1A ARL5C PAX9 GALNTL5 ADH1A PYDC1 HMHB1 RNF17 GALR3 UTS2 DEFA4 OIT3 PSMB11 IGLL1 ACER1 OTOR NEUROD6 SLC17A1 SOHLH1 KRT20 ZSCAN4 SDR9C7 PNLIPRP3 TRIM31 CRLF2 MS4A2 ARL14EPL RHOXF2 ADGB FRMD7 TMEM190 NR0B2 SCGB3A2 NPAP1 VCX3A IZUMO2 RBMXL2 DEFB124 CGB7 SLC25A31 PNPLA5 ATP12A ARMS2 ANKS4B C4orf51 CALR3 MUC22 HBG1 LYZL4 ANXA10 EFCAB3 REN CRH TCL1A LRRC10 AGR3 SLCO4C1 SULT6B1 ZAN APOF PLA2G4D HAPLN4 RPS4Y2 SPMIP2 KCNK17 PAX2 DSC3 SLC22A25 DDX4 TMEM215 TNS4 SLC35D3 KCNA4 TMPRSS11D HBZ TBX10 MOGAT3 HTR3B CHIA SERPINA10 UTS2R PGPEP1L RNF222 LMAN1L GOLGA8S NKX2-8 FOXR1 ZNF729 SPATA19 ACCSL CST2 SOST EIF4E1B GOLGA6B LOXHD1 RESP18 HIGD2B F7 KRT13 GOLGA8G RAD51AP2 NCR1 KRT31 MRGPRE KRT32 CAPSL COL6A5 TMC3 KIF12 SPMAP2 PAEP GATA5 RIMBP3C BANF2 CYP4Z1 SDR16C5 TAS2R50 SLC15A5 OCA2 MOGAT2 TRPV5 SLC22A13 FCN2
Column: 12881_2020_992_MOESM1_ESM.xlsx-Sheet1-Gene
Caption: Following data annotation, we obtained **1**  Additional file 1

Genes (260): DSC1 KCNJ13 HTR3A CALCA TNS4 LDHAL6B SPIN2A DHRS7C LPA TMEM89 DSPP OR2B11 KLK7 TKTL2 RBM46 KRT31 CHAT FATE1 CELF6 LIPJ MAB21L3 ANKRD18A ABCB11 BPIFB1 KRT222 TBC1D28 PLA2G3 RNF222 KLK10 TPSG1 BHLHA9 GOLGA6A CHRNA2 MRGPRE LRRC26 ITLN2 PROZ SPATA19 LCN2 FOXD4L3 ANKRD30B ERN2 CLDN16 FRG2C NYAP2 LCN15 KIR3DL1 SULT6B1 ASIC5 S100A7 IL25 MAT1A GALNTL5 CLC MUC22 KCNB2 CAMP CGB7 FGG GDF3 DUOXA2 ACTL8 IL36B VCX3A ARL14EPL NMRK2 GJB4 COL6A5 EDDM3A RNF151 HCRT PKHD1L1 WNT8A GPRIN2 LEP C10orf67 GPR6 CSRP3 KIF12 ASPG MUC2 CIMAP1A SOHLH1 ENTHD1 FFAR1 DDX4 BSND PDE6H C22orf42 MAGEC2 NR0B2 TMEM244 APOF KNG1 SLC22A25 MAGEA8 DRD5 DMRTC1 C1QTNF8 BMP3 GGT6 IRGC CBLC DEFB124 ESRP1 PAEP KRT13 PRSS22 ENPP7 FOXD4L6 SDR16C5 UTF1 RAET1L CALHM3 ELF5 LYZL4 TSPAN19 PGLYRP1 SYCE1 KLHL1 C5orf46 TH RFPL4B IL17REL AICDA A1CF SLC6A5 RDH8 SLC30A8 GOLGA6B HSD17B2 PTPRQ SMPX TREML4 ORM1 DNAJC5G GPR52 SLC10A1 SBK2 MMP8 OR13J1 RD3 LCN9 VN1R2 KCNG3 MCHR2 SCGB1A1 ANKS4B KLK5 EPS8L3 AQP10 EPHA8 ERVV-1 SYT8 WNT8B MYH6 PRDM14 RS1 TACR3 CALR3 GJD3 GP9 HIGD2B HCAR3 MOGAT2 IL36RN PGPEP1L ANGPTL3 KPNA7 UTS2R DKK4 TMEM215 FUT5 PNPLA5 KRT16 SERPINA12 EIF4E1B ASTL WFDC10B WDR64 DMRT1 MMP10 STRC DEFA3 SLC36A2 TMEM114 RESP18 HTR1A FAM216B OBP2A SPIB FADS6 EDN2 SAA4 CIDEA PRKACG NEUROD6 AGXT CCL7 LHFPL5 LRRC52 CYP7A1 GMNC C9 MROH9 STRA8 LCN8 CPA1 FCRL5 ANKRD33 HSFX1 KNCN UNCX PYDC1 HTR6 FXYD4 SERPINB7 CYP4Z1 MAGEA6 FABP12 SERPINA10 WDR87 SLC22A13 GP5 HAPLN4 HTR3B TAS2R3 SIM1 CRLF2 KRT23 PNLIPRP3 CCL13 GATA5 OR10AD1 LMAN1L ALOX12B CBY2 SPACA3 HTR1E OCSTAMP MEIOB CNGB1 ETV3L ANKRD34C HMHB1 CST2 DSG1 PABPC1L2B ASB18 CLDN19 FCN2 CEACAM6 SOST KRT32 C12orf71 CFC1 TPH2 OCA2 GLP1R CLDN14
Column: 12881_2020_992_MOESM2_ESM.xlsx-Sheet1-status
Caption: then screened DEGs between the two risk groups. As a result, 11 down-regulated and **2**  Additional file 2

Paper: PMC7081624
